Paper: PMC8046540
Gene lists read by software from the paper's tables and supplementary files (Rummagene). Names were converted to human gene symbols, whatever the organism studied; row order is not kept.

Column: ECAM2021-5510290.nxml--Gene_symbol
Caption: 1856 edges. We ranked the target genes according to the number of targeting nodes. **Table 2**  Basic information of some key targets of DHJSD against osteoporosisPTGS2ESR1CALM1HSP90AA1ARNOS2PTGS1NCOA2CDK2PPARGGSK3BESR2CCNA2DPP4ADRB2RXRAMAPK14CHEK1ACHEF7NCOA1KDRADRA1DPGRSLC6A4OPRM1DRD1NR3C2SLC6A3MAOBBCL2CA2CASP3RELAAKT1BAXJUNTNFSF15CASP9CCND1MMP1ADRB1AHRAKR1B1CASP8CDK1CYP1A2CYP3A4GSTP1HAS2HMOX1IL6MAPK1NR3C1PPARDSLC2A4SOD1TP63VEGFAACACAEGFRMYCALBEGFMAPK3
Genes (65): ACACA, ACHE, ADRA1D, ADRB1, ADRB2, AHR, AKR1B1, AKT1, ALB, AR, BAX, BCL2, CA2, CALM1, CASP3, CASP8, CASP9, CCNA2, CCND1, CDK1, CDK2, CHEK1, CYP1A2, CYP3A4, DPP4, DRD1, EGF, EGFR, ESR1, ESR2, F7, GSK3B, GSTP1, HAS2, HMOX1, HSP90AA1, IL6, JUN, KDR, MAOB, MAPK1, MAPK14, MAPK3, MMP1, MYC, NCOA1, NCOA2, NOS2, NR3C1, NR3C2, OPRM1, PGR, PPARD, PPARG, PTGS1, PTGS2, RELA, RXRA, SLC2A4, SLC6A3, SLC6A4, SOD1, TNFSF15, TP63, VEGFA
